Paper: PMC8866025
Gene lists read by software from the paper's tables and supplementary files (Rummagene). Names were converted to human gene symbols, whatever the organism studied; row order is not kept.

Column: 4017082.f1.docx-2-Table_S3_DEmRNAs_between_the_CAD_and_control_samples_based_on_GSE97320
Caption: Table S1: DEcircRNAs between the CAD and control samples based on GSE115733. Table S2: DEmiRNAs between the CAD and control samples based on GSE59421. Table S3: DEmRNAs between the CAD and control samples based on GSE97320. Table S4: GO enrichment analysis of DEmRNAs. Table S5: KEGG pathway enrichment analysis of DEmRNAs. Table S6: complete list of circRNA-miRNA-hub gene subnetwork pairs. Table S7: functional enrichment analysis of hub genes. DEcircRNAs, differentially expressed circular RNAs; DEmiRNAs, differentially expressed microRNAs; DEmRNAs, differentially expressed mRNAs; CAD, coronary artery disease  Click here for additional data file
Genes (714): LASP1NB, PRDX6, ADM, RNASE2, PHF6, IL13RA1, TNIP1, ORC6, TECTA, TNFRSF12A, BSG, MBOAT2, KIFC3, WBP2, UGDH, E2F6, CEP290, ELOF1, GCA, TBC1D32, CDKN2D, ATXN1L, SNRNP48, OCLN, RBM4, ZNF681, AGBL3, NAP1L3, FUNDC2, PYHIN1, NINJ2, LGALS12, SRRD, ZNF711, TENT5C, GPR160, REPS2, ZDHHC22, B3GNT8, TUBB2A, PRRG4, LIG1, PLIN3, UBE2F, C18orf54, COL9A3, ZC3H12D, PEX3, RBM38, DCAF10, HAGH, BORA, UBE2W, G3BP1, LYL1, EGLN1, SLC6A8, DPT, CDC34, CDC42BPA, CXCL8, GLUL, MPP1, ILDR1, GLT1D1, ZDHHC18, CTBS, SIAH2, EIF4EBP2, ZER1, SLC66A2, USP2, WRN, EMID1, GSN, MANSC1, SDHAF4, NAPRT, TKT, IGFBP2, LARP1B, PHLPP2, ABCB9, ADGRG3, MARCHF2, FFAR2, TFDP1, POLR1D, MUC8, FAH, MGAM, STK40, SRXN1, RBM47, G6PD, FAM169A, REC8, PNRC1, BPI, LITAF, TIGD5, CSF2RA, GNA12, UBB, RPIA, ZNF550, RUNDC3B, GPX1, NFE2, SCN5A, SPAM1, MAP2K3, MCOLN1, TMEM260, PDZK1IP1, RALB, RNF149, PROK2, LIMK2, MAF1, NHLRC2, GAB2, GPR27, MME, CAT, LIN7A, JDP2, GPATCH2, AP2A1, HSD17B7, OPTN, PYROXD2, RAD23A, VASP, PPM1A, BNIP3L, ZYX, CCR1, SEC22A, TCF7, EXTL2, RASGRP4, FBXO9, MAP1LC3B, FKBP1B, TNKS, RAB5C, NRBF2, GADD45A, SLC25A16, DOK3, ZNF81, NT5M, MED25, E2F2, CLEC4E, HMBS, FRAT1, FAM171A2, FCER1G, S100P, ZXDB, TMEM95, RNF24, ZNF654, ERP27, NOP53, FAM174A, TNS1, R3HDM4, ZNF738, WDR13, PXYLP1, PGLYRP1, FBXO7, HHEX, POC5, ANXA2R, PI3, TANGO2, FNTB, KCNJ2, AHSP, TMTC3, TST, FLOT2, NT5E, ABCD3, FBXO32, NFATC2IP, UNC5CL, SRGAP2B, DCAF12, PCDHB11, CRISPLD2, PLCH2, CRYBB1, FRAT2, MIMS2, SETD4, ZNF823, SIGLEC5, ZNRF1, USP10, SLC44A2, BTAF1, CDC27, BPGM, TIMP2, ZNF662, NPRL3, DIPK1A, CEP126, IL1R1, FCGR2C, ADAD2, IL1B, ZNF814, COX6B1, LRRC25, OSBP2, PHOSPHO2, ZFP3, GYPC, MRI1, TSEN34, BCL6, CD1E, TGM2, S100A11, RILP, FZD6, CHPT1, GPHN, TXNDC16, PHC2, TALDO1, MXI1, C1QL1, ESAM, SCN3A, PNMA3, MTMR9, AP2M1, ZNF614, ZNF780B, GNPNAT1, GPRASP1, HBA2, PUS7, GMPR, CCNDBP1, ZC3H6, TMEM63B, CHI3L1, ASXL1, AQP9, BCL2L1, LYSMD4, ZNF611, HBD, MPHOSPH10, UBE2H, MICU3, HBQ1, SLC26A11, PLXNC1, GK, RFX3, HLX, TAL1, SYNJ2BP, TENM1, PRG4, ZBTB26, ZNF736, SNX19, PPAT, ZMAT1, DPM2, MSANTD2, RASEF, FPR2, DTWD1, ZNF138, POGLUT3, PTGS2, LCORL, GOLGA8N, TNFRSF10C, PYGL, ZNF653, BASP1, ISLR2, OAZ2, KRT1, MZT2B, ZNF667, SRSF11, GMNN, BCL2A1, HOOK1, RIMKLB, PINK1, WLS, TIGD7, MAPK8IP3, P2RY13, PTCD2, TCEAL1, PPARD, PAX5, UBE2J1, CXCR1, CREB5, LYN, AK1, CSF2RB, TLE3, FANCI, THTPA, SNCA, EPM2AIP1, NAPEPLD, CDA, TUBE1, TCF15, SLC4A1, FOXE1, STXBP2, C5AR1, KAZN, ADGRE2, GSG1L, ENOSF1, KLF1, TREM1, NATD1, SCML1, PCP2, ALAS2, PCTP, ACER3, IMPA2, CEP43, NLN, LY96, NDUFV3, UBXN6, TC2N, YES1, SLPI, MXD1, HTRA1, HELLS, TNNI1, SLC25A53, ZNF548, NFIL3, ARMC5, SOX4, SLC6A16, DPY19L4, XPNPEP3, ARHGAP5, IL1R2, MNDA, STMN3, GRAMD2B, GIT1, DPCD, TSPAN5, QPCT, TYW5, LCN2, GBGT1, PADI2, PLAUR, GATA1, EME2, HAUS6, YIPF3, CBFA2T3, FOXO4, SMARCAD1, YBX3, PELI2, PTPRK, NBEAL1, ZNF268, HEMGN, ARMCX2, TLCD3B, DSC2, TRIB1, EXOSC2, ANPEP, BIRC3, RNF10, CYP4F2, LRCH3, FZD5, ZDHHC21, NAMPT, SMIM5, CUZD1, FURIN, ADAMTS10, NRCAM, ARMC6, CA1, SLC25A39, EMC3, PIAS2, SLC7A5, RAB39B, NANOG, ZNF587, HCAR3, FCGRT, CCR10, SERF2, PAK1, CCNA2, TUBB3, TPGS2, SECTM1, ODR4, CSF3R, SLC15A4, RMND1, CHST11, ZNF677, CDC42EP2, FECH, SLC33A1, LTBR, UBE2D1, TECPR2, TBCEL, HAUS5, IL1RN, MSRB2, ALDH8A1, CYB5R4, CFAP44, CCNJL, CENATAC, MSRB1, CYP4F3, STMP1, C5orf24, GLRX5, PIGX, YARS2, ABTB1, MKRN1, ATF7IP, PLEK2, IRAG1, NIBAN1, ITFG2, DOCK4, DCAF8, SPIN3, SFRP2, MMP9, ZNF284, ANKRD55, ATOSB, AIRIM, S100A12, ARL5B, DNAJB2, TESC, ZNF300, GCNT2, SLC45A1, ATP6V0C, NKX1-1, TAMALIN, SCAI, KANSL1L, RNF123, CHRDL2, LILRA5, AGK, DYSF, SCAPER, SDCBP, PRCP, PRKCI, CR1L, MARCHF8, C1QC, SIRPB1, TOLLIP, FPR1, ALPL, AHI1, ABHD18, ASCC2, MICAL2, UBA52, CCDC71L, ELOB, ZKSCAN7, FBXL8, WDPCP, NADK2, FAM184A, PCGF5, CXCR2, ORM1, BCL3, KLHDC1, HACE1, BID, NAPA, SLC25A37, ZNF85, TMEM140, NBEA, MYEF2, DNAJB4, ARAP3, FAAH, VNN2, SEPSECS, TRIM58, KRT23, HLTF, TM4SF5, ABHD5, RPS6KB1, STRADB, PPP1R3B, MAP7D3, COPB1, ODC1, GUCD1, ARL10, C3, ZGRF1, PLAG1, STEAP4, GID8, RHOG, MAP4K3, PILRA, PGAP1, HBM, CMTM2, MSI2, ZNF566, ST8SIA1, KCNE3, ATG10, TFEB, OBSCN, EGFL7, SLC19A2, SPINK4, RNF14, XK, KIF3A, RSKR, ARL4A, LRG1, SLC2A3, CTSD, MEGF9, SPI1, PSMF1, NCF2, TLR1, CEACAM3, DPH6, RAB3IP, DNAH2, FIS1, USP53, TNFAIP6, F11R, NUDCD1, ZNF160, SAFB2, RNF187, SLC22A4, RNF26, IFITM3, THBD, CDKN2C, IRAK1BP1, SLC11A1, JAZF1, ZNF134, SLC1A2, BST1, HAL, WDR45, AGMAT, ACSL1, BMP2K, ZNF524, OXTR, ITPRIP, BAG1, HBB, NLRP12, SDSL, G0S2, ZNF273, NAIP, TMEM86B, BLVRB, DMTN, SERPINA1, ZNF571, DLG4, ZC3H8, CENPK, UBL7, ZNF320, AGAP4, ALMS1, ZNF585B, RRAGD, ELAPOR1, IFI27, RETREG2, TMCC3, FCGR3B, PPP2R5B, KCNJ15, NCF4, TRIM5, SGTA, DGAT2, FAM240C, CTSB, ZNF708, TNNT1, AKIRIN2, LGALS3, CXCL16, SOD2, SNX3, RNF19B, ARHGAP26, CLPB, ZNF709, SMOX, STX3, PAGE5, PGD, GSPT1, ARL6, TMEM154, F2RL1, BICDL1, CYSTM1, EIF2AK1, CRACDL, SELENBP1, GPRIN3, TNFRSF1A, YPEL3, CYRIA, CXCL1, SLC38A5, AMMECR1L, BACH1, GUK1, WDR25, FAM53A, CFAP418, CARM1, IFITM2, MAP9, SULT1B1, MBOAT7, ADIPOR1, PITHD1, NINJ1, EPB42, SENP7, FCGBP, POLL, FAM219B, H4C8, CEBPB, IGF2BP2, DZANK1, NAPB, TSHZ3, GFUS, HBG2, ROGDI, FLACC1, CEP19, GORAB, ANKRD2, ZNF529, MMP25, SEC14L1, LILRA2, GPAM, ZNF467, LRP10, GRINA, MASTL, ZBTB40, AIRE

Column: 4017082.f1.docx-5-Table_S6_Complete_list_of_circRNA-miRNA-hubgene_subnetwork_pairs_2
Genes (8): UBE2W, UBE2J1, SIAH2, UBE2H, ZNRF1, UBE2F, MKRN1, UBE2D1

Column: CRP2022-4017082.nxml--Gene_symbol
Caption: Table S5. The basic information of circRNAs involved in the subnetwork is shown in **Table 2**  Basic information of circRNAs involved in the subnetworkABCA9CSMD3FAM198BDOCK1HTRA1S100PTMEM144DSC2
Genes (8): DSC2, S100P, GASK1B, DOCK1, HTRA1, TMEM144, ABCA9, CSMD3
